Paper: PMC12249364
Gene lists read by software from the paper's tables and supplementary files (Rummagene). Names were converted to human gene symbols, whatever the organism studied; row order is not kept.

Column: animals-15-01942.nxml-Table_2-Gene_Name
Genes (7): ALKBH1, ALKBH2, ALKBH3, ALKBH4, ALKBH5, ALKBH8, FTO
